Paper: PMC8675516
Source: Rummagene, which extracts columns of genes from supplementary tables. Genes are given as human symbols even where the study used another organism, and not in the table's order.

Column: 12711_2021_686_MOESM6_ESM.xlsx-Table_S5_-_A-Unnamed_10
Caption: to HG38, which is the DNA base conversion from the bovine reference sequence ARS-UCD1.2 [3**6**]  Additional file 6: Table S5. Comprehensive list of candidate causal variants. The data for BS (A) and OB (B) are provided, with information regarding haplotypes and the potential candidate causal variants based on the reference sequence ARS-UCD1.2 [36] and the NCBI Annotation Release 106 [54], including variant effect predictions (siftScore [63] and MutPred2 score [64]) and base conservation scores (phyloP and phastCons [61, 62]). Furthermore, the genotype distributions across whole-genome sequencing and genotyping data are included
Genes (18): ACSL5, CPT1C, GMNC, HCN4, HFM1, IMPG2, ITGAD, LRP1, LRP1B, MARS2, MRPL55, PGGHG, RNF41, SPATA3, SPN, SYNE1, TCF3, TUBD1

Column: 12711_2021_686_MOESM6_ESM.xlsx-Table_S5_-_B-Unnamed_10
Genes (8): BBS7, HSD3B7, LIG3, LYSMD4, MYMK, SCFD2, TUBGCP5, USP7

Column: 12711_2021_Article_686.nxml--Proposed_associated_gene
Caption: protein-changing variants that are potentially causative in five BH and two OH haplotypes (Tables **5**)  Short list of five potential candidate causative variants for the Brown Swiss populationaGenomic positionTUBD1cMARS2MRPL55CPT1CACSL5
Genes (5): LIG3, LYSMD4, MYMK, TUBGCP5, USP7
